Paper: PMC5721405
Source: Rummagene, which extracts columns of genes from supplementary tables. Genes are given as human symbols even where the study used another organism, and not in the table's order.

Column: HEP4-1-1058-s001.docx-0-Gene_Symbol
Caption: Supporting Information  Click here for additional data file
Genes (7): COL1A1 DES FAP MMP2 NGFR PPIA TIMP1
